Paper: PMC6754400
Gene lists read by software from the paper's tables and supplementary files (Rummagene). Names were converted to human gene symbols, whatever the organism studied; row order is not kept.

Column: 41598_2019_Article_49883.nxml--Gene_Symbol
Caption: HPX-XOD. Specifically, supplementation with 5.9 mM THGP up- or downregulated the expression levels of **1**  Effect of THGP treatment on gene expression in NHDFs under oxidative stress0.59 mM THGP vs +HXNR4A2IL6CXCL2ZNF331NR4A1RGS16AKIP1NUAK2RAB3BLRP12NFAT5EDEM3PRKG1MCOLN3ZFRPRPF4B
Genes (14): ZFR, MCOLN3, NR4A1, RAB3B, NFAT5, CXCL2, NR4A2, EDEM3, PRP4K, LRP12, ZNF331, RGS16, PRKG1, IL6
